Paper: PMC4258049
Gene lists read by software from the paper's tables and supplementary files (Rummagene). Names were converted to human gene symbols, whatever the organism studied; row order is not kept.

Column: 40360_2014_350_MOESM6_ESM.xlsx-Supp_Table_6-Gene
Caption: complete listing of drug sensitivity and gene status can be found in Additional file **6**  Additional file 6: Table S6: Associations of mutations and copy number alterations with drug response in HNSCC cell lines. Legend: wt - wild type, nor - normal (non-amplified), mt - mutation, amp - amplified, del - deletion, t - t statistic calculated by ANOVA, p - p value calculated by ANOVA, Wild-type: Log2(IC50(μM)) for wild-type cell lines, Other: Log2(IC50(μM)) for mutated and/or amplified cell lines, Effect: differences in the Log2(IC50(μM)) for WT/nor and mut/amplified cell lines, 95% lower limit and 95% upper limit delineate confidence intervals for the effect size, LFDR: Local false discovery Rate. (XLSX 120 KB)
Genes (5): EGFR, CDKN2A, TP53, PIK3CA, SMAD4

Column: 40360_2014_350_MOESM2_ESM.xlsx-Supp_Table_2-Gene; 40360_2014_350_MOESM3_ESM.xlsx-Supp_Table_3-Cell_Lines
Caption: The mutational landscape of the 4**2**  Additional file 2: Table S2: Complete list of mutations found in the HNSCC cell lines in Barretina et al., Nature 2012. Legend: Del - deletion, Ins - insertion, 5′ UTR - 5′ untranslated region, 3′ UTR - 3′ untranslated region, SNP - single nucleotide polymorphism. (XLSX 231 KB)
Genes (860): YAP1, MIF, PRG4, MAK, GUCY2C, WT1, CYP2B6, FBN1, OLIG2, TMEM123, AKAP6, TENM1, RECQL4, PRKD1, CDK12, GPC3, ALPK3, IL2RA, DGKB, TMPO, LMNA, RALA, NR2F1, EPHA7, RSKR, PDPK1, MPL, AXIN2, FGFR3, PIK3C2G, PNCK, GRB2, NUMA1, TRPS1, VEGFC, PIKFYVE, PIP5K1A, SLC6A8, MLH1, AKAP4, BRCA2, MYH1, PEX5L, KCNH2, HOXD10, HSP90B1, TNFSF11, RUNX2, APC, NIPBL, LNX2, RNASEL, CDK2, LRRC2, CIT, ITGB1, MN1, EPHB6, HGF, RAF1, FSCB, TAOK2, PHKG2, CDK10, CYB5R4, TLE1, FURIN, SDCCAG8, EIF4B, PIK3C2B, PAXIP1, SULF2, NPR1, MPPED2, PTPN11, EHBP1, LTK, PIK3CD, NPAT, BRIP1, PIP4K2A, CYP17A1, YES1, SIRT1, USP6, CHRNA5, ATP11A, CDH1, RICTOR, PRKCH, EXT1, ITGB4, TWF1, CDK13, HOXC13, TLK2, ZNF608, BRCA1, LRP6, PRKACB, RXRA, MLLT6, KRAS, LCP1, HNF1A, GSDME, CACNA1F, CSNK1A1, MDM2, RFC4, PASK, HIPK4, ABI1, ARHGEF10, CDH2, ADAM12, CAMK2G, APAF1, TEC, LATS1, STK36, SIRAL2, PAK4, WEE2, HNRNPH1, BRD4, ABL1, CYP3A4, TCF21, NRAS, IL17RD, VEGFD, AFF3, NOS3, PRKD3, DAB1, HEPH, LRRK2, ATF1, PBK, NCAPD3, KSR1, EML4, PAX5, SCARA5, PDE4DIP, CYP1B1, GRB7, PATZ1, BMP2K, PIK3C2A, CDKN2A, SMAD3, RPS6KA5, ATP10A, SMAD7, MKNK1, HSP90AA1, PRKCA, YWHAH, TTBK2, LMTK2, NUAK2, MTOR, NFKB1, FLT4, SCYL1, PNMT, HIPK1, ASTN1, LMTK1, PRKAA1, ATR, GRK7, ITIH6, RPS6KA3, NUP153, NFATC1, PTPRT, TAOK1, CNTN5, ADAMTS2, MITF, EPHA5, YWHAQ, SORL1, CAMK2A, CXCL12, PRAG1, TLR3, GRIK1, MAPK8, MYO3B, TP63, CTDSPL, ADGRB3, MAP2K5, TRIP11, GCNT2, MASTL, SRPK2, ADAM32, TP73, PRKAR1A, SP140, NPR2, STK25, DYRK4, GUCY2F, PREX2, WNK3, MARK4, DYRK1B, PRKCB, ARHGEF7, STK10, UNC13C, HRAS, PDK1, TMPRSS2, DRD2, ATP13A5, CUBN, MAML2, ATRX, ESR2, URB2, SLC14A1, HDAC6, ZFYVE9, NPM1, STRADA, HDLBP, LRP1, PSEN1, IL21R, HIF1A, TACC3, CDC42, BLM, TNN, REL, ITGB8, SET, TET1, EPHA3, MAP2K6, PER1, FN1, CLPTM1, LIMK2, RAC1, MGA, RASGRF1, CDKL3, CDKN1A, LRGUK, KDM5A, RIOK3, ITGAV, VAV1, GLG1, GAB1, RAD50, MAPKAPK3, RPS6KA2, FLI1, NLRP6, PDGFB, ALPK2, HNF1B, TCF12, FMN2, BRSK1, PIK3R1, KMT2C, DACH1, FLNA, TGFB2, MAP3K1, ALK, DOCK3, DCLK2, WNK1, CYFIP1, BCL11B, PPP2CA, PPP3CA, PLCG2, FNBP1, PBX1, CDK11B, STK31, EIF2S1, FANCL, MAML1, NLK, TOP2B, F8, PCSK7, FANCC, NCOA3, TNK2, NEK3, RHOA, PRKG1, RPS6KL1, BMPR2, BUB1B, CHN1, COQ8A, GRIA3, EIF3A, TOX3, PDZRN4, MECOM, DSTYK, PAK3, TLR4, RYK, ASPSCR1, GRK6, VPS13B, DST, AFDN, ACVR1B, CSNK1D, FANCG, GADD45A, RET, TSSK3, EPS15, PI4KB, ROS1, STK17B, PRKDC, MAPK4, CCNB1IP1, PDCD11, PKHD1, AXL, CLP1, NEK4, DTX1, EPHB1, KMT2A, ADCK2, FOS, PRKCE, CHUK, CXCR4, ADAM17, PPP3CC, ARHGAP29, JAZF1, NTRK3, GUCY1A2, FRK, NR3C1, ATIC, CARD10, MAP3K7, CAD, PML, DFFA, CDKL5, TIE1, CTBP2, TET2, TGFBR1, SSU72, COL14A1, DDR2, JAG1, CEP43, GPR183, MAP3K20, RGL1, NCAM1, TMEM200A, PDIK1L, EIF4E, RPTOR, LRRC7, NOTCH2, STK32C, NGF, COL3A1, PPP3R2, FANCD2, LDLR, DNMT3B, AURKC, ERLIN2, XPO5, CDKN2D, TAOK3, VCPIP1, CILK1, MAP3K4, EEF2K, RRM2, BRCC3, SPEN, SCD5, INHBA, STK38L, SPRY2, KIAA1549, NSD2, PCDH15, DFFB, CDC42BPG, ITPR1, CHD5, PTEN, MAX, CTBP1, CD44, MAML3, EPHA2, FANCM, CASK, CCL4, ETV1, PABPN1, CDKL2, RARG, MDM4, FGFR2, CNTN6, DLL4, SKP2, FRS2, CLPTM1L, KTN1, HECW1, CHD1, GRK3, PLAG1, TNFRSF10B, PLK2, SLC22A15, SLK, AKAP12, DAPK3, CCND1, RUNX1T1, MSH5, HDAC3, IKBKB, PICALM, CDC5L, TRPM7, ADAM29, MTMR11, TSC1, CYLD, PKN2, BCL2L1, XPO4, TLX1, ELL, CDK11A, TLK1, MED13L, PMS2, PIK3R4, GNAS, ERCC5, EIF2AK1, PLCB2, EPHA8, RASA1, MCM3AP, PHF3, PIK3C3, BRD3, TTL, CDK17, IFNA2, MAF, PRKACG, ADAM22, CASP4, NUP214, NEK9, LZTR1, CYP1A2, RIMS2, TFG, TTN, LRP2, EWSR1, PLD1, TP53, PI4K2A, GOPC, TAF1L, KDR, MCF2, RGS22, PPM1E, GOLGA5, NPRL2, PRKCG, EIF4A2, CLK1, DHFR, ADAMTS18, ADAMTSL3, MAP3K9, FCGR2B, CACNB2, RABEP1, ULK4, ACACA, MAPK1, CPAMD8, DCLK1, SPTAN1, LAMA1, DVL1, CSPG4, RAP1GDS1, ACSL6, GTSE1, HMMR, ADGRG4, FIP1L1, TIAM1, TNFRSF11B, TPR, PAK6, EIF2AK2, WNK4, NUP98, NEK5, TPH1, MAGEB16, GLYATL2, PPP3CB, MYH10, MAP2K3, MAP2K1, PKN3, RASGRF2, MYH11, MLLT10, FEV, RNF130, BMPR1B, ADAMTS20, NSD3, NOS2, CSPP1, CTNNB1, TAF1, AAK1, FBN2, NIN, SMURF2, ROBO1, MAP4K4, RAPGEF2, DUSP6, CSNK1G3, TRIO, PAX3, BTG1, PDK4, GRIN2B, SMAD4, SCRIB, FASN, MUSK, SLC60A1, OBSCN, TESK2, COQ8B, BIRC5, ACOXL, EPHA6, RAD21, MAP2K4, WEE1, PTPRC, IRS1, MYT1, ADAM10, CLTCL1, CREB3L2, TYRO3, TXK, PRDM16, IRAK3, KDM6A, HSPA1B, COL1A1, PI4KA, FANCA, CHL1, STAT1, EPHB3, BMP4, TYK2, FLCN, TNIK, RAG1, GCK, CHD9, TP53BP1, PCP4L1, KALRN, TNNI3K, PCM1, PLEKHA5, TAB1, ERBB3, DPYD, CYP24A1, CD160, KAT6B, MARK2, ANKK1, FNTA, POU5F1B, ESR1, DNAH8, ACACB, AXIN1, RANBP17, SACS, ABCC4, PDGFRA, ERG, UBR5, RUNX1, CASP1, PTTG1, TNKS2, ZNF423, MAPKAPK2, SSX1, PIP5K1B, MKNK2, DYRK1A, PGR, RALGDS, SMC2, GRK4, EP300, LRP1B, TFPT, CAMK2D, MSH3, LAMP1, SUZ12, MYBL2, MAP3K13, EIF2AK4, EDN1, AKAP9, MAPK14, PAK5, STAT5A, CSMD3, MAP3K3, NSD1, KPNA5, ZNF521, SIX4, NF1, CCR5, ROBO2, TCEA1, SMAD2, VEGFA, TG, EGF, FCRL4, DDX6, ATP8B1, CCNE1, CD40, COL18A1, NUAK1, SOX10, GAK, PALB2, ITGA10, ADAM18, TRIM37, SMG1, EIF2AK3, ISG15, CHD8, DICER1, MAP3K19, MYO18B, BCL7A, IL6ST, TRIM33, PRP4K, CHEK2, CLTC, VRK3, AFF4, ASPH, TGS1, PGGT1B, NOTCH4, ABCA3, ADCK1, HERC2, IGF1R, ILK, CDC73, CAMK1D, MEF2A, MAPKBP1, STK32A, BIRC6, GLI3, TRIM36, CASP8, RPS6KB1, ZAP70, SRPK1, ERCC2, DMPK, RPGRIP1, UBE3B, BRD2, MYLK, MCM4, EIF4G1, PRCC, NOTCH1, JARID2, PLK4, BICRA, CBL, HIPK2, DLC1, RGL3, CREBBP, ROR1, CDK18, FZD1, ZMYND10, INPP5D, HDAC2, DNMT1, KAT7, CNBP, WBP4, SNX19, DDX10, SHC1, HIPK3, RIF1, CHIC2, LIFR, MAPK12, NCOA1, IL1R2, ITGA7, CDKN2C, BIK, TGFBR2, TSC2, FOXP1, MYB, ARFGEF1, TSHR, KLK7, NEXMIF, CCND2, ROR2, SH3GL1, NLRP1, BRSK2, LETM2, SOCS3, MERTK, BCAR1, NLRP3, MLLT3, SGK3, ERCC6, TLN1, C1QTNF12, ARID1A, TNRC6B, ADAM28, IDH2, CDK14, NAV3, MYO3A, UNC79, BAX, TTBK1, MAP3K14, BCL3, ARNT, INSRR, MSN, CTNNA2, MAP3K6, TRPM6, ATM, CDC7, RPS6KA1, FBXO43, PPARGC1A, NFIA, MARK1, PIK3CG, ALPK1, KAT6A, TPM3, AKT3, RIPK4, TEK, CLK4, ABL2, PTPRD, RASA3, GRIN2A, PMS1, MSI2, ALS2, EPHA1, RBPJ, LATS2, PSIP1, MAP3K5, TCF3, NACA, SCYL2, ITK, MMP8, BCR, ALDH7A1, NR1H2, SMO, NTRK2, NFKBIA, EIF5A, ITPR2, GNAQ, PEAK1, PIK3CA, ADAMTS19, RBL1, CSF1R, TRRAP, PTPN22, MAST4

Column: 40360_2014_350_MOESM3_ESM.xlsx-Supp_Table_3-Tumors
Caption: with primary tumor samples from HPV-negative patients; including frequent mutations in tumor suppressor genes TP5**3**  Additional file 3: Table S3: Comparison of mutations noted in head and neck squamous cell tumors and cell lines. Legend: *Significantly mutated genes found in patient tumor samples from Stransky et al., Science 2011, **Most frequently mutated genes identified in cell lines in Barretina et al., Nature 2012. (XLSX 68 KB)
Genes (75): H3-5, VN1R4, HRAS, PRDM9, CDKN2A, RUFY1, NRK, CDH10, PTEN, OR8K1, FAT1, TP53, ZNF823, CLSTN2, MAFA, COL22A1, FAAH2, LILRB1, MAGEC1, DDX3X, CDH12, CBARP, CNTNAP2, NOTCH1, TMEM243, SLITRK3, CSMD3, ABI3, WIPF2, NSD1, CASP8, GPR174, KCTD8, THSD7A, RIMS2, MEF2C, ZNF572, ANO4, OR5L2, PKP4, ZFHX4, NUDT14, SLC2A13, PCDH15, NFE2L2, MED1, TP63, C1QL2, OR8H2, NETO2, ZNF804B, H4C8, GRM8, NUDT11, PRB4, PKHD1L1, COL1A2, LRFN5, ADAMTS12, KCNA6, PIK3CA, SI, PROKR2, OR4C15, LRRTM1, SYNE1, MAGEC2, NAV3, ALLC, FAM135B, PPP1R9A, ADCY8, USH2A, STYK1, IRF6

Column: 40360_2014_350_MOESM1_ESM.xlsx-Supp_Table_1-Cell_Line
Caption: The study by the Broad-Novartis group (Barretina et al.) included 3**1**  Additional file 1: Table S1: Comparison of mutations noted in the studies by Garnett et al. and Barretina et al. Legend: CNV - relative copy number variation, Disagreements highlighted in bold. (XLSX 46 KB)
Genes (11): KRAS, PIK3CA, CDKN2A, MYC, TP53, SMAD4, NOTCH1, HRAS, CDK6, CCND1, EGFR
